Paper: PMC6875239
Gene lists read by software from the paper's tables and supplementary files (Rummagene). Names were converted to human gene symbols, whatever the organism studied; row order is not kept.

Column: 2365416.f1.docx-2-Unnamed_0
Caption: Supplementary Table 1: comparison of tibial cartilage and pig reference genome. Supplementary Table 2: primers for real-time qPCR. Supplementary Table 3: the fold change of gene measuring by qPCR and RNA-seq. Supplementary Figure 1: heat maps of 1-day-old and 14-day-old comparison group. Supplementary Figure 2: heat maps of 14-day-old and 28-day-old comparison group. Supplementary Figure 3: pathway of mineral absorption. Supplementary Figure 4: pathway of osteoclast differentiation. Supplementary Figure 5: the line of relative expression of selected candidate genes in these three periods  Click here for additional data file
Genes (5): BMP6 LRP5 MMP13 SOX9 TGFB3
